Gene lists read by software from the paper's tables and supplementary files (Rummagene). Names were converted to human gene symbols, whatever the organism studied; row order is not kept.

Genes (2379): AADAT, AASS, ABCA1, ABCA2, ABCA6, ABCB1, ABCC1, ABCC3, ABCD2, ABCG1, ABCG2, ABHD15, ABHD5, ABI3, ABLIM1, ABO, ABRAXAS1, ACE, ACHE, ACOT11, ACOT7, ACP3, ACSL1, ACTB, ACVR2A, ACVRL1, ADA2, ADAM17, ADAM19, ADAM22, ADAM28, ADAM9, ADAMTS10, ADAMTS18, ADAMTS2, ADAMTS3, ADAP1, ADAP2, ADARB2, ADAT2, ADCY6, ADCY9, ADD2, ADGRA2, ADGRD1, ADGRE2, ADGRG1, ADGRG6, ADGRL1, ADM, ADNP2, ADPGK, ADRA2A, ADRA2B, ADRB2, AFAP1L1, AFAP1L2, AFF4, AGAP2, AGFG1, AGO2, AGTPBP1, AGTRAP, AHCY, AHDC1, AHNAK, AHR, AHSP, AIF1L, AIG1, AKAP12, AKAP13, AKIRIN2, AKR1C3, ALAD, ALDH18A1, ALDH1A1, ALOX5AP, AMD1, AMIGO2, AMMECR1, AMN, AMOT, ANGPT1, ANGPTL6, ANK1, ANKH, ANKLE1, ANKRD12, ANKRD13B, ANKRD13D, ANKRD17, ANKRD33B, ANKRD36, ANKRD36C, ANLN, ANP32E, ANXA2, ANXA5, AOAH, AP1G2, AP1S2, AP5B1, APCDD1, APLN, APOBEC3A, APOBEC3B, APOC1, APOE, APOL1, APP, AQP9, ARAP3, ARC, ARF6, ARFGAP3, ARHGAP11A, ARHGAP17, ARHGAP24, ARHGAP25, ARHGAP26, ARHGAP31, ARHGAP32, ARHGAP45, ARHGAP5, ARHGDIA, ARHGEF10, ARHGEF10L, ARHGEF11, ARHGEF17, ARHGEF25, ARHGEF39, ARID1B, ARL4A, ARL4C, ARL8B, ARNT2, ARPC1B, ARPC5, ARPC5L, ARPP21, ARRB1, ARRB2, ARSG, ARVCF, ASAH1, ASAP1, ASF1B, ASGR1, ASGR2, ASPHD2, ASPM, ASS1, ASTL, ATAD2, ATAD5, ATF3, ATL1, ATOSB, ATP10A, ATP1A3, ATP1B1, ATP1B2, ATP2A3, ATP2B1, ATP2C1, ATP6V0B, ATP6V0C, ATP6V0D1, ATP6V1B2, ATP7B, ATP8B2, ATP9A, ATRNL1, ATXN1, AURKA, AURKB, AVP, AVPR1B, AXL, B3GNT7, B4GALT1, B4GALT2, B4GALT5, B4GALT6, BAALC, BACH1, BAG3, BAIAP2L1, BASP1, BCAS4, BCAT1, BCL2A1, BCL2L11, BCL3, BCL6, BCL7A, BCR, BEND4, BEND7, BEX2, BEX3, BHLHE40, BIN1, BIRC3, BIRC5, BIVM, BLK, BLNK, BLTP3B, BLVRB, BMERB1, BMF, BMP1, BMP8B, BNIP2, BPI, BRCA1, BRCA2, BRD2, BRD8, BRI3, BRI3BP, BRIP1, BSPRY, BST1, BTG1, BTG2, BTG3, BTNL9, BUB1, BUB1B, C11orf21, C12orf75, C19orf38, C1QA, C1QBP, C1QTNF4, C1orf115, C1orf162, C1orf21, C1orf216, C2, C21orf58, C2CD2, C5AR1, C5AR2, C8orf88, C9orf43, C9orf72, CA1, CABLES1, CACNA2D3, CACNB2, CAD, CADM1, CADM4, CALHM6, CALM1, CALN1, CALU, CAMK1, CAP1, CAPN11, CAPN2, CAPZA1, CARHSP1, CARMIL2, CARNS1, CASD1, CASKIN2, CASP6, CAST, CAVIN1, CAVIN2, CAVIN3, CBL, CBLN3, CBX2, CBX5, CBX6, CCDC102A, CCDC125, CCDC136, CCDC141, CCDC152, CCDC170, CCDC171, CCDC186, CCDC187, CCDC50, CCDC69, CCDC8, CCDC9B, CCL28, CCL3, CCL3L3, CCM2, CCNA2, CCNB1, CCNB2, CCND2, CCNE1, CCNF, CCNG1, CCNG2, CCNL1, CCR1, CCR2, CCR5, CCSAP, CCSER1, CD101, CD109, CD14, CD163, CD180, CD1C, CD1D, CD1E, CD200, CD22, CD244, CD276, CD300C, CD300E, CD300LB, CD302, CD320, CD34, CD3E, CD4, CD44, CD52, CD53, CD55, CD59, CD68, CD69, CD79A, CD82, CD83, CD86, CD99, CDA, CDC20, CDC25A, CDC42, CDC42BPA, CDC42EP1, CDC42EP3, CDC45, CDC50A, CDC6, CDC7, CDCA2, CDCA3, CDCA4, CDCA5, CDCA7, CDCA7L, CDCA8, CDCP1, CDH1, CDH11, CDH2, CDH23, CDH4, CDK1, CDK16, CDK2AP1, CDK2AP2, CDK4, CDK6, CDKN1A, CDKN2B, CDKN2D, CDKN3, CDT1, CEACAM21, CEBPB, CEBPD, CENPE, CENPF, CENPH, CENPK, CENPM, CENPN, CENPO, CENPP, CENPU, CEP55, CEP78, CEP85L, CERS4, CERS6, CES1, CES4A, CFAP119, CFAP92, CFP, CGAS, CHAF1A, CHAF1B, CHCHD10, CHD1, CHEK1, CHML, CHMP1B, CHMP4B, CHP1, CHPF, CHRDL1, CHRM3, CHRNA5, CHRNA7, CHST10, CHST2, CHSY1, CIB2, CILK1, CIMAP1B, CIT, CITED4, CKAP2L, CKAP4, CKAP5, CKS1B, CKS2, CLCF1, CLCN4, CLCN5, CLEC12A, CLEC4A, CLEC4C, CLEC4D, CLEC4E, CLEC4G, CLEC7A, CLEC9A, CLGN, CLIC4, CLIC5, CLK1, CLK3, CLMN, CLN8, CLPB, CLPTM1L, CLSPN, CLTB, CLTCL1, CMBL, CMKLR1, CMTM6, CMTM7, CNDP2, CNIH4, CNKSR3, CNN3, CNNM1, CNOT2, CNTN4, COBLL1, COG3, COL5A1, COL6A5, COLGALT1, COMMD9, CORO1C, COTL1, COX8A, CPA3, CPD, CPEB4, CPLANE1, CPM, CPOX, CPVL, CPXM1, CR1, CRACD, CREB3L4, CREB5, CREBRF, CRELD2, CRHBP, CRISPLD1, CRISPLD2, CRY2, CRYBG1, CRYGD, CSF1R, CSF2RA, CSGALNACT2, CSMD1, CSNK1D, CSPG4, CSRNP1, CST3, CSTA, CSTB, CTNNAL1, CTNNB1, CTPS2, CTSB, CTSD, CTSE, CTSF, CTSH, CTSK, CTSL, CTSS, CTSV, CTSZ, CTTN, CUL5, CUX2, CWC25, CX3CR1, CXCL16, CXCL2, CXCL3, CXCL8, CXCR3, CXCR4, CXXC5, CYB561, CYB561A3, CYB5R2, CYBA, CYBB, CYGB, CYLD, CYP1B1, CYP27A1, CYP46A1, CYP4F2, CYRIA, CYRIB, CYSLTR1, CYSTM1, CYTH1, CYTIP, CYTL1, CYYR1, DAAM1, DACT1, DAGLA, DAPK1, DAZAP2, DCK, DCP2, DCTN4, DDAH1, DDI2, DDIAS, DDIT3, DDX11, DDX21, DDX3X, DEAF1, DENND10, DENND3, DENND4A, DENND4C, DENND5A, DENND6B, DEPDC1, DEPDC1B, DEPP1, DEPTOR, DERL3, DESI1, DGAT2, DGKD, DHCR7, DHFR, DIAPH1, DIAPH3, DIPK1A, DIPK1B, DIPK1C, DLG3, DLGAP5, DNAJA4, DNAJB1, DNAJC11, DNAJC3, DNAJC5, DNAJC5B, DNAJC9, DNMT1, DNMT3B, DNPH1, DOK2, DOK4, DPY19L2, DPYSL2, DSG2, DTL, DTNA, DTX1, DTX3, DTX4, DUSP1, DUSP2, DUSP5, DUSP7, DUSP8, DUT, DYNC2I2, DYNLT5, DYRK1A, DYRK3, E2F1, E2F2, E2F8, EAF1, EBPL, EDARADD, EDEM1, EEIG1, EFCAB14, EFCC1, EFHD2, EFNA1, EGFL7, EGLN3, EGR2, EHD4, EIF1, EIF5, ELF1, ELL, ELN, ELOVL7, EMID1, EMILIN1, EMILIN2, EMP3, ENC1, ENG, ENTPD1, EP300, EPAS1, EPB41L3, EPB42, EPHB1, EPHB2, EPHB3, EPHB4, EPOR, EPSTI1, ERFE, ERG, ERGIC1, ERGIC2, ERN1, ERO1A, ERP29, ESAM, ESCO2, ESPL1, ESRRA, ETF1, ETV3, EVA1B, EVA1C, EVI2A, EVI2B, EVI5, EVL, EXD3, EXO1, EXT1, EXTL3, EZH2, F11R, F12, F13A1, F2R, F2RL1, F5, FAABTP, FABP5, FAH, FAM107B, FAM111B, FAM117A, FAM124B, FAM13A, FAM169A, FAM171A2, FAM171B, FAM178B, FAM20A, FAM20C, FAM216A, FAM219B, FAM53C, FAM78A, FAM89A, FAN1, FANCD2, FANCI, FAR2, FBLN1, FBN1, FBP1, FBRS, FBXL5, FCAR, FCER1A, FCER1G, FCER2, FCGR1A, FCGR2A, FCGR2B, FCGR2C, FCGRT, FCHSD2, FCN1, FCRL4, FCRLA, FECH, FEM1B, FEM1C, FEN1, FEZ1, FFAR2, FGD2, FGD4, FGD5, FGFR1OP2, FGL2, FGR, FHIP1A, FHIP2B, FHL1, FHL2, FHL3, FIGN, FKBP15, FKBP1A, FKBP4, FLNA, FLOT1, FMN1, FMNL2, FMNL3, FN1, FN3K, FNBP1, FNBP1L, FOLR3, FOS, FOSB, FOSL1, FOSL2, FOXM1, FOXN3, FOXO1, FOXRED2, FPR1, FPR2, FRAT1, FRMD3, FSCN1, FSTL1, FTH1, FTL, FUT8, FZD1, FZD2, FZD6, GAA, GAB2, GABARAPL1, GAD1, GADD45B, GADD45G, GALNT12, GALNT14, GALNT5, GAMT, GANC, GAS2L3, GAS6, GAS7, GASK1B, GATA1, GATA2, GATA3, GBP4, GCA, GCH1, GCNT2, GCSAML, GEM, GGA2, GGH, GINS1, GINS2, GINS3, GINS4, GIPC3, GLCCI1, GLDN, GLG1, GLIPR2, GLRX5, GLS, GLT1D1, GM2A, GMIP, GMNN, GMPPB, GNA13, GNA15, GNAI1, GNB2, GNPTAB, GNS, GOLGA6L4, GOLGA8A, GOLGA8B, GOLM1, GPATCH11, GPBAR1, GPCPD1, GPER1, GPLD1, GPR135, GPR146, GPR173, GPR183, GPR55, GPR65, GPR84, GPR85, GPRASP1, GPRASP2, GPSM1, GRAMD1B, GRAMD1C, GRAP, GRB10, GRB2, GRIK5, GRINA, GRN, GRPEL1, GSTM5, GTSE1, GUCY1A1, GUCY1B1, GUCY2D, GXYLT2, GZF1, H1-0, H2AX, H2AZ1, H2AZ2, HAPSTR1, HBEGF, HBP1, HCAR2, HCAR3, HCK, HCLS1, HDAC4, HDAC9, HDGFL3, HDHD5, HDIP1, HECA, HECW1, HEG1, HELLS, HELZ, HERC2, HERPUD1, HES6, HEXB, HEXD, HEXIM1, HID1, HIF1A, HIPK1, HIPK3, HIRIP3, HIVEP2, HJURP, HK2, HK3, HLA-B, HLF, HLX, HMBS, HMGA2, HMGB1, HMGB2, HMGB3, HMGN2, HMGN5, HMMR, HMOX1, HMSD, HMX3, HNMT, HNRNPAB, HOPX, HP, HPCAL1, HPDL, HPSE, HRH2, HSPA5, HSPA6, HSPD1, HTR1F, HTR7, HVCN1, HYOU1, IARS1, ICA1, ICAM1, ICAM3, ICMT, ID1, ID2, IER2, IER3, IER5, IFFO2, IFI16, IFI27L2, IFI30, IFITM1, IFNGR1, IFNGR2, IFNLR1, IFRD1, IGF2BP3, IGF2R, IGFBP3, IGFBP5, IGFLR1, IGSF3, IGSF6, IGSF9B, IKZF2, IL10RA, IL10RB, IL12RB2, IL13RA1, IL17RA, IL18, IL1R2, IL1RN, IL31RA, IL4R, IL6ST, IL7R, INCENP, INKA1, INPP4A, INPP4B, INSM1, INTS9, INTU, IPCEF1, IQGAP1, IQGAP3, IQSEC1, IRAG2, IRF4, IRF8, IRGQ, IRS2, ISYNA1, ITGA4, ITGA6, ITGA7, ITGA9, ITGAM, ITGB2, ITGB7, ITM2A, ITPKB, ITPR2, ITPR3, ITPRIP, ITPRIPL1, JADE2, JAK3, JAKMIP2, JAM2, JAM3, JARID2, JAZF1, JCAD, JDP2, JMJD1C, JMJD6, JOSD1, JUN, JUNB, JUP, KANK2, KAT2A, KBTBD12, KBTBD2, KBTBD8, KCNA5, KCNC3, KCNE1, KCNH2, KCNJ12, KCNK10, KCNK6, KCNQ1, KCNQ3, KCNQ5, KCTD12, KCTD5, KDELR2, KDM5B, KDM5C, KDM6B, KDM7A, KEL, KIAA0930, KIAA1549, KIF11, KIF14, KIF15, KIF17, KIF18B, KIF1B, KIF1C, KIF20A, KIF22, KIF23, KIF27, KIF2C, KIF4A, KIF7, KIFC1, KIT, KLF1, KLF10, KLF13, KLF3, KLF4, KLF6, KLF7, KLF9, KLHL15, KLHL33, KLHL4, KLHL5, KMT2A, KMT2E, KNL1, KREMEN1, L3HYPDH, L3MBTL4, LACTB, LAG3, LAMP5, LAPTM4B, LAPTM5, LCK, LCNL1, LCP1, LCT, LDLR, LDLRAD3, LDOC1, LGALS1, LGALS2, LGALS3, LGALS3BP, LGMN, LHFPL2, LIG1, LILRA1, LILRA2, LILRA4, LILRA5, LILRA6, LILRB1, LILRB2, LILRB3, LILRB4, LIN7A, LMNB1, LMNB2, LOC102724159, LOC400499, LONRF3, LOXL4, LPIN1, LPIN2, LPL, LRATD2, LRBA, LRFN1, LRIG1, LRP1, LRP5, LRP6, LRPAP1, LRRC25, LRRC26, LRRC70, LRRC8C, LRRCC1, LRRK2, LRRN2, LTBP1, LTBP3, LUC7L3, LY86, LY9, LYL1, LYST, LYZ, LZTS2, MACF1, MAD2L1, MAFB, MAFF, MALRD1, MALT1, MAN1A1, MAN2B1, MANEAL, MAP1LC3B, MAP2K1, MAP2K3, MAP3K14, MAP3K2, MAP3K8, MAP4K5, MAP7, MAP9, MAPK11, MAPK12, MAPK6, MAPK7, MARCHF1, MARCHF9, MARCKS, MARCO, MAST3, MAST4, MATK, MBNL1, MBOAT1, MBOAT7, MCC, MCEMP1, MCF2L, MCL1, MCM10, MCM2, MCM3, MCM4, MCM5, MCM6, MCM7, MCM8, MCMBP, MCOLN2, MCTP1, MCTP2, MCUB, MDK, MDM2, ME3, MECOM, MED12L, MED13, MED26, MEF2C, MEF2D, MEFV, MEGF10, MEGF6, MEGF8, MEGF9, MELK, MEST, METRNL, METTL9, MEX3A, MEX3C, MFAP4, MFSD2A, MFSD6, MGAT3, MIB1, MID1IP1, MIDEAS, MIDN, MINPP1, MKI67, MKNK2, MLC1, MLLT3, MLLT6, MME, MMP17, MMP25, MMP28, MMRN1, MN1, MNDA, MNMIP1, MNT, MOCS1, MOV10, MPDZ, MPEG1, MPHOSPH8, MPHOSPH9, MPIG6B, MPL, MPZL1, MRAS, MROH7, MS4A14, MS4A4A, MS4A6A, MS4A7, MSH2, MSH6, MSI2, MT1E, MT1F, MTARC1, MTCL1, MTCL2, MTF1, MTFP1, MTHFD1, MTMR1, MTMR11, MTMR6, MTURN, MXD1, MYADM, MYBL2, MYBPH, MYC, MYCBP2, MYCL, MYCT1, MYD88, MYEF2, MYH10, MYH3, MYH9, MYL4, MYLIP, MYO10, MYO18A, MYO18B, MYO1C, MYO1D, MYO1E, MYO5C, MYO7A, MYOF, MYOZ3, N4BP2, NAA50, NAB2, NACC2, NADK, NAGA, NAIP, NAMPT, NAP1L3, NASP, NAT10, NAV1, NBEA, NBL1, NBPF15, NCAPD2, NCAPG, NCAPG2, NCAPH, NCF1, NCF2, NCK2, NCKAP1, NCOA7, NDC1, NDC80, NDEL1, NDFIP2, NDN, NDRG2, NECAP1, NECTIN1, NEDD4, NEDD4L, NEDD9, NEIL1, NEK2, NEU1, NEU4, NEURL1B, NFAM1, NFATC2, NFATC4, NFE2, NFE2L2, NFIA, NFIL3, NFKB1, NFKB2, NFKBIA, NFKBID, NFKBIE, NFKBIZ, NGFR, NIBAN2, NIBAN3, NID1, NINJ1, NIPSNAP3B, NKAIN2, NLE1, NLRC3, NLRC4, NLRP12, NLRP3, NLRP6, NME4, NMNAT3, NMT2, NMU, NOCT, NOD2, NOLC1, NOTCH1, NOTCH2, NOTCH4, NPC2, NPDC1, NPL, NPR3, NPTN, NR1D2, NR1H3, NR3C1, NR4A1, NR4A2, NR4A3, NR6A1, NRG1, NRGN, NRIP1, NRIP3, NRP1, NSD2, NSUN7, NT5DC2, NT5M, NUAK2, NUDT10, NUDT11, NUDT14, NUF2, NUFIP2, NUP210, NUSAP1, NXF1, OASL, OBSCN, OBSL1, OCA2, ODAD2, OFD1, OGFR, OGFRL1, ONECUT2, OPN3, ORAI1, ORC1, ORC6, OSBPL11, OSBPL3, OSCAR, OSGIN2, OSR2, OSTF1, OTUD1, OTULINL, OXCT1, P2RY10, P2RY13, P2RY14, P2RY2, P3H2, P3H3, P3H4, P4HB, PACSIN1, PADI2, PAICS, PALS2, PAPLN, PAQR4, PARP1, PARP15, PATJ, PAWR, PBK, PBX1, PCBP4, PCDH9, PCDHGC3, PCED1B, PCLAF, PCNA, PCNX2, PCSK5, PCYT1B, PDE4A, PDE4D, PDE6B, PDE7A, PDGFC, PDIA4, PDIA6, PDK4, PDXK, PDZD2, PDZD7, PDZRN3, PEA15, PEAK1, PEAR1, PELI1, PELI2, PER1, PER2, PFKFB2, PFKFB3, PFKM, PGAM1, PGAP4, PGP, PHACTR1, PHC1, PHF14, PHGDH, PHKA1, PHLDA1, PHLDA2, PHLDA3, PHLDB2, PI4K2A, PICALM, PID1, PIEZO1, PIF1, PIGA, PIK3AP1, PIK3CD, PIK3R5, PIK3R6, PILRA, PIM3, PIP4K2A, PITPNM2, PKD2, PKIA, PKLR, PKM, PKMYT1, PKN3, PKP4, PLA2R1, PLAAT3, PLAC8, PLAGL1, PLAGL2, PLAUR, PLB1, PLBD1, PLBD2, PLCB4, PLCXD2, PLD2, PLD4, PLEC, PLEKHA5, PLEKHB1, PLEKHB2, PLEKHG1, PLEKHH1, PLEKHO2, PLK1, PLK3, PLK4, PLOD1, PLOD2, PLP1, PLPP1, PLPPR2, PLS1, PLS3, PLSCR4, PLVAP, PLXDC1, PLXNA2, PLXNA4, PM20D2, PMAIP1, PMEPA1, PMM1, PNMA8A, PNOC, PNPLA7, PNPLA8, PNRC1, POC1A, POGLUT2, POGLUT3, POLA1, POLA2, POLD1, POLE2, POLL, POLQ, POLR3D, POPDC1, POU2AF1, POU2F2, PPARD, PPFIA4, PPFIBP2, PPIF, PPM1A, PPM1F, PPM1H, PPM1J, PPM1K, PPP1R14A, PPP1R15A, PPP1R15B, PPP1R9A, PPP1R9B, PPT1, PPTC7, PRAG1, PRC1, PRDM1, PRDM11, PRDX1, PRDX2, PRDX3, PRDX4, PRELID1, PREX2, PRKACA, PRKACB, PRKCA, PRKCB, PRKCD, PRKCH, PRKCQ, PRKCZ, PRKD3, PRKDC, PRKG1, PRKG2, PRLR, PRODH, PROM1, PRR11, PRR15, PRR5, PRR5L, PRRT3, PRSS57, PRTFDC1, PRX, PRXL2A, PRXL2B, PRXL2C, PSAP, PSD, PSIP1, PSTPIP1, PTAFR, PTGDS, PTGER4, PTGS2, PTH2R, PTK7, PTP4A1, PTPRD, PTPRE, PTPRJ, PTPRS, PTTG1, PTX3, PWWP2B, PWWP3A, PXDN, PYCR1, QPCT, QSOX1, RAB11FIP1, RAB15, RAB1A, RAB20, RAB21, RAB27B, RAB31, RAB37, RAB40B, RAB5B, RAB7B, RABGAP1, RABGEF1, RAC1, RACGAP1, RAD51, RAD51AP1, RAD54L, RADIL, RADX, RAG2, RAI1, RANBP1, RAP1GAP2, RAP2C, RAPGEF5, RAPH1, RARA, RASL10B, RASSF3, RASSF4, RASSF8, RAVER2, RBBP4, RBBP6, RBL1, RBM12, RBM39, RBM47, RBPMS, RCAN1, RCBTB1, RCN3, RECQL4, REEP5, REL, RELB, RELL1, RELN, RELT, RETREG1, REXO2, REXO5, RFWD3, RGCC, RGL1, RGL2, RGL4, RGS1, RGS2, RGS3, RHAG, RHOB, RHOBTB1, RHOC, RHOH, RHOQ, RHOU, RHPN1, RIGI, RILPL2, RIMKLB, RIMS3, RIOK3, RIOX2, RIPK2, RIPOR3, RIT1, RLF, RLIM, RMI2, RMND5B, RNASE2, RNASE4, RNASE6, RNASEK, RNF11, RNF122, RNF125, RNF144A, RNF175, RNF19A, RNF19B, RNH1, RNPEP, ROBO3, ROBO4, ROGDI, RORA, RP2, RPA1, RPA3, RPL39L, RPRD1B, RPS6KA4, RRAD, RRM1, RRM2, RRP12, RSRC1, RSRC2, RUBCNL, RUFY3, RUMY2, RUMY4, RUNX2, RUNX3, RXRA, RYK, RYR3, S100A10, S100A11, S100A12, S100A4, S100A6, S100A8, S100A9, S100Z, S1PR3, S1PR4, SAC3D1, SACK1D, SAE1, SALL2, SAMD14, SAMHD1, SAPCD2, SASH1, SASH3, SAT1, SBDS, SBK1, SBNO2, SCAI, SCAMP5, SCARA5, SCARB2, SCARF1, SCCPDH, SCD, SCHIP1, SCIMP, SCML2, SCML4, SCN1B, SCN3A, SCO2, SCPEP1, SCRN1, SCT, SDC2, SDK2, SDR42E1, SEC11C, SEC14L1, SEC14L2, SEC14L4, SECTM1, SEL1L3, SELENBP1, SELENOS, SEMA3C, SEMA4A, SEMA5A, SEMA6B, SEPTIN11, SEPTIN5, SEPTIN9, SERF1B, SERHL2, SERINC2, SERPINA1, SERPINB10, SERPINB2, SERPINB6, SERPINB8, SERPINE2, SERPINF1, SERPING1, SERPINH1, SERTAD1, SESN1, SESN2, SESTD1, SETBP1, SETD7, SFMBT1, SFMBT2, SFXN1, SFXN2, SGK1, SGMS2, SGSH, SGTB, SH2B3, SH3BGRL2, SH3BP2, SH3BP4, SHANK3, SHC3, SHCBP1, SHF, SHKBP1, SHMT1, SHQ1, SHTN1, SIDT1, SIDT2, SIGLEC14, SIGLEC16, SIGLEC6, SIGLEC7, SIGLEC9, SIRPA, SIRPB1, SIRPB2, SIRPG, SIRT1, SIT1, SIX4, SKA1, SKA3, SKIL, SLAMF7, SLC11A1, SLC12A3, SLC12A7, SLC12A9, SLC15A3, SLC15A4, SLC16A1, SLC16A10, SLC16A14, SLC16A2, SLC16A6, SLC17A9, SLC18A2, SLC18B1, SLC1A3, SLC20A1, SLC22A17, SLC22A31, SLC24A4, SLC25A10, SLC25A15, SLC25A27, SLC25A29, SLC25A4, SLC26A11, SLC26A6, SLC29A1, SLC29A2, SLC2A14, SLC2A3, SLC2A5, SLC2A6, SLC2A9, SLC30A1, SLC31A1, SLC31A2, SLC37A2, SLC37A3, SLC38A2, SLC38A5, SLC39A14, SLC3A2, SLC41A1, SLC41A2, SLC43A2, SLC43A3, SLC44A1, SLC45A3, SLC47A1, SLC48A1, SLC4A3, SLC4A4, SLC7A7, SLC8A1, SLC8A3, SLC9A8, SLC9B2, SLPI, SMAD1, SMAD7, SMARCA2, SMARCD3, SMC1A, SMC2, SMIM1, SMIM10, SMIM14, SMIM24, SMIM5, SMO, SMOC1, SMOC2, SMOX, SMPD3, SMPDL3A, SMPDL3B, SMURF1, SNAI1, SNED1, SNN, SNRK, SNRNP25, SNRPD1, SNRPN, SNTB2, SNX10, SNX18, SNX20, SNX21, SNX22, SNX25, SNX27, SNX9, SOAT1, SOCS3, SOD2, SORL1, SORT1, SOX12, SOX18, SPAG5, SPAG9, SPARC, SPATA2, SPATC1, SPC24, SPC25, SPCS3, SPI1, SPIB, SPNS2, SPOPL, SPPL2B, SPRED1, SPRING1, SPRY1, SPTA1, SPTB, SPTBN1, SPTBN2, SPTBN5, SQSTM1, SRGAP1, SRGAP2, SRGAP2C, SRGN, SRPX, SRXN1, SSBP2, SSBP3, SSH2, SSRP1, ST14, ST6GAL2, ST8SIA4, STARD9, STAT5A, STAT5B, STIL, STIM1, STK17A, STK17B, STK32B, STMN1, STMN3, STOM, STON2, STS, STX11, STX1A, STXBP1, STXBP2, STYK1, SUCLG2, SUCNR1, SULF2, SULT1C4, SUSD1, SUSD6, SV2A, SV2B, SVOPL, SYAP1, SYCP2L, SYDE1, SYDE2, SYK, SYNE3, SYNJ2BP, SYT11, SYT2, SYTL1, SYTL4, TACC1, TADA2B, TAF13, TAGAP, TAGLN, TAL1, TAMALIN, TANC1, TARBP1, TBC1D10C, TBC1D12, TBC1D2, TBC1D4, TBC1D8, TBC1D9, TBKBP1, TBL1Y, TBXA2R, TCF19, TCF7L1, TCIRG1, TCL1A, TCOF1, TDRD1, TEDC2, TEF, TENM4, TENT4A, TENT4B, TERT, TESPA1, TET2, TEX10, TEX14, TFDP1, TFEB, TFPI, TFR2, TGFBI, TGFBRAP1, TGM2, THAP2, THBD, THBS1, THEMIS2, THNSL2, THRB, TIA1, TICAM1, TICRR, TIE1, TIFAB, TIGAR, TIMELESS, TIMP2, TIMP3, TIPARP, TK1, TLCD3A, TLCD4, TLNRD1, TLR10, TLR2, TLR4, TLR5, TLR7, TLR8, TM7SF3, TMBIM6, TMC6, TMC8, TMCC3, TMED10, TMED5, TMED7-TICAM2, TMEM106C, TMEM121, TMEM121B, TMEM123, TMEM127, TMEM140, TMEM150C, TMEM154, TMEM163, TMEM167A, TMEM170B, TMEM176A, TMEM176B, TMEM220, TMEM229B, TMEM255A, TMEM263, TMEM272, TMEM44, TMEM8B, TMEM97, TMEM98, TMIGD2, TMOD1, TMOD2, TMPO, TMSB4X, TMT1B, TMTC4, TMX4, TNF, TNFAIP2, TNFAIP3, TNFRSF12A, TNFRSF13C, TNFRSF1B, TNFRSF21, TNFRSF25, TNFSF10, TNFSF12, TNFSF9, TNIK, TNK2, TNNI2, TNNT1, TOM1, TONSL, TOP2A, TOR1AIP2, TOX, TOX2, TP53BP2, TP53I11, TP53INP1, TP53INP2, TP63, TPM1, TPP1, TPST2, TPX2, TRAF5, TRAM1, TRANK1, TRAP1, TREM1, TREX1, TRH, TRIB1, TRIB2, TRIM22, TRIM24, TRIM34, TRIM46, TRIM58, TRIM7, TRIM71, TRIM73, TRIP13, TRO, TROAP, TRPC1, TRPM4, TRPM5, TRPS1, TSC22D1, TSC22D2, TSPAN13, TSPAN32, TSPAN7, TSPO, TSTD1, TTC28, TTC39A, TTC7A, TTC7B, TTC9, TTK, TTLL12, TTN, TUB, TUBA1B, TUBA4A, TUBA8, TUBB, TUBB4A, TUBG1, TUSC1, TWF1, TXNDC11, TXNRD3, TYMP, TYMS, TYROBP, UBA7, UBAP1, UBC, UBE2C, UBE2D1, UBE2J1, UBE2L6, UBE2T, UBN1, UBTD1, UBXN10, UBXN11, UCHL1, UCP2, UGCG, UGGT1, UGT3A2, UHRF1, UIMC1, ULK3, UMODL1, UNC119, UNC119B, UNC93B1, UNG, UPP1, UROD, USP1, USP12, USP3, VAMP5, VANGL2, VASH2, VAV2, VCAN, VDR, VEGFB, VGLL4, VIPR1, VIPR2, VLDLR, VNN2, VPREB3, VPS37B, VSIG10, VSIG4, VSIR, VWA2, VWCE, VWDE, WARS1, WASF1, WDFY1, WDFY2, WDHD1, WDR27, WDR45B, WDR62, WDR64, WDR76, WEE1, WHAMM, WLS, WRNIP1, XK, XKR6, XPNPEP2, XRCC2, YES1, YOD1, YPEL5, YTHDF3, ZAP70, ZBED3, ZBTB10, ZBTB11, ZBTB16, ZBTB17, ZBTB21, ZBTB33, ZBTB37, ZBTB43, ZC3H12A, ZC3H12C, ZDHHC14, ZDHHC15, ZDHHC17, ZDHHC2, ZDHHC3, ZDHHC7, ZEB1, ZEB2, ZFAND2A, ZFAND5, ZFAT, ZFHX3, ZFP36, ZFTA, ZFX, ZIK1, ZMAT1, ZMIZ1, ZNF121, ZNF134, ZNF135, ZNF154, ZNF217, ZNF229, ZNF251, ZNF256, ZNF257, ZNF318, ZNF334, ZNF33B, ZNF347, ZNF354C, ZNF358, ZNF367, ZNF382, ZNF385A, ZNF385B, ZNF391, ZNF394, ZNF418, ZNF43, ZNF438, ZNF439, ZNF445, ZNF462, ZNF469, ZNF496, ZNF503, ZNF512, ZNF521, ZNF544, ZNF548, ZNF618, ZNF626, ZNF660, ZNF662, ZNF667, ZNF681, ZNF703, ZNF709, ZNF711, ZNF727, ZNF737, ZNF783, ZNF792, ZNF793, ZNF800, ZNF804A, ZNF814, ZNF827, ZNF850, ZNF853, ZNF891, ZNF90, ZNRF1, ZSCAN18, ZWINT, ZYX
Column: mmc3.xlsx-Top_30_percent_genes_per_module-Gene

Genes (1380): ADNP, ADNP2, AEBP1, AEBP2, AHCTF1, AHDC1, AHR, AHRR, AIRE, AKAP8, AKAP8L, AKNA, ALX1, ANKZF1, AR, ARHGAP35, ARID2, ARID3A, ARID3B, ARID3C, ARID5A, ARID5B, ARNT, ARNT2, ASCL2, ASCL4, ASCL5, ASH1L, ATF1, ATF2, ATF3, ATF4, ATF5, ATF6, ATF6B, ATF7, ATMIN, ATOH8, BACH1, BACH2, BARX1, BATF, BATF2, BATF3, BAZ2A, BAZ2B, BBX, BCL11A, BCL11B, BCL6, BCL6B, BHLHA15, BHLHE22, BHLHE23, BHLHE40, BHLHE41, BMAL1, BMAL2, BNC1, BNC2, BORCS8-MEF2B, BPTF, BRF2, CAMTA1, CAMTA2, CARF, CASZ1, CBX2, CC2D1A, CCDC169-SOHLH2, CCDC17, CDC5L, CDX2, CEBPA, CEBPB, CEBPD, CEBPE, CEBPG, CEBPZ, CENPA, CENPB, CENPS, CENPT, CENPX, CGGBP1, CHAMP1, CHCHD3, CIC, CLOCK, CPEB1, CREB1, CREB3, CREB3L1, CREB3L2, CREB3L3, CREB3L4, CREB5, CREBL2, CREBZF, CREM, CRX, CSRNP1, CSRNP2, CTCF, CUX1, CUX2, CXXC1, CXXC4, CXXC5, DACH1, DBP, DBX2, DDIT3, DEAF1, DLX1, DLX2, DLX3, DLX4, DLX6, DMRTA1, DMTF1, DNMT1, DNTTIP1, DOT1L, DPF1, DPF3, DR1, DRAP1, DZIP1, E2F1, E2F2, E2F3, E2F4, E2F5, E2F6, E2F7, E2F8, E4F1, EBF1, EBF2, EBF3, EBF4, EEA1, EGR1, EGR2, EGR3, EGR4, EHF, ELF1, ELF2, ELF3, ELF4, ELK1, ELK3, ELK4, EMX2, EOMES, EPAS1, ERF, ERG, ESR1, ESR2, ESRRA, ESRRB, ESRRG, ETS1, ETS2, ETV1, ETV2, ETV3, ETV3L, ETV4, ETV5, ETV6, ETV7, FBXL19, FIZ1, FLI1, FLYWCH1, FOS, FOSB, FOSL1, FOSL2, FOXA1, FOXA2, FOXA3, FOXB1, FOXC1, FOXD1, FOXD2, FOXD3, FOXD4, FOXD4L1, FOXD4L3, FOXD4L5, FOXE3, FOXF1, FOXH1, FOXI1, FOXI2, FOXJ1, FOXJ2, FOXJ3, FOXK1, FOXK2, FOXL1, FOXL2, FOXM1, FOXN2, FOXN3, FOXO1, FOXO3, FOXO4, FOXO6, FOXP1, FOXP2, FOXP3, FOXP4, GABPA, GATA1, GATA2, GATA3, GATA5, GATA6, GATAD2A, GATAD2B, GCM1, GFI1, GFI1B, GLI1, GLI2, GLI3, GLI4, GLIS2, GLIS3, GLMP, GLYR1, GMEB1, GMEB2, GPBP1, GPBP1L1, GRHL1, GRHL2, GRHL3, GSC, GSC2, GSX1, GTF2B, GTF2I, GTF2IRD1, GTF2IRD2, GTF2IRD2B, GTF3A, GZF1, HBP1, HDX, HES1, HES2, HES4, HES5, HES6, HES7, HESX1, HEY1, HEY2, HEYL, HHEX, HIC1, HIC2, HIF1A, HIF3A, HINFP, HIVEP1, HIVEP2, HIVEP3, HLF, HLX, HMBOX1, HMG20A, HMG20B, HMGA1, HMGA2, HMGN3, HMX2, HMX3, HNF1A, HNF4A, HNF4G, HOMEZ, HOXA1, HOXA10, HOXA11, HOXA13, HOXA2, HOXA3, HOXA4, HOXA5, HOXA6, HOXA7, HOXA9, HOXB1, HOXB2, HOXB3, HOXB4, HOXB5, HOXB6, HOXB7, HOXB8, HOXB9, HOXC4, HOXC6, HSF1, HSF2, HSF4, HSF5, HSFX1, HSFX2, IKZF1, IKZF2, IKZF3, IKZF4, IKZF5, INSM1, IRF1, IRF2, IRF3, IRF4, IRF5, IRF6, IRF7, IRF8, IRF9, IRX1, IRX3, IRX5, ISL2, JAZF1, JDP2, JRK, JRKL, JUN, JUNB, JUND, KAT7, KCMF1, KCNIP3, KDM2A, KDM2B, KDM5B, KIN, KLF1, KLF10, KLF11, KLF12, KLF13, KLF14, KLF15, KLF16, KLF17, KLF2, KLF3, KLF4, KLF5, KLF6, KLF7, KLF8, KLF9, KMT2A, KMT2B, L3MBTL1, L3MBTL3, L3MBTL4, LBX2, LCOR, LCORL, LEF1, LHX2, LHX3, LHX4, LHX6, LHX8, LIN28B, LIN54, LMX1B, LTF, LYL1, MAF, MAFA, MAFB, MAFF, MAFG, MAFK, MAX, MAZ, MBD1, MBD2, MBD3, MBD4, MBD6, MBNL2, MECOM, MECP2, MEF2A, MEF2B, MEF2C, MEF2D, MEIS1, MEIS2, MEIS3, MESP1, MESP2, MGA, MITF, MIXL1, MLX, MLXIP, MLXIPL, MNT, MSANTD1, MSANTD3, MSANTD4, MSC, MSX1, MSX2, MTERF1, MTERF2, MTERF3, MTERF4, MTF1, MTF2, MXD1, MXD3, MXD4, MXI1, MYB, MYBL1, MYBL2, MYC, MYCL, MYCN, MYF6, MYNN, MYPOP, MYRF, MYRFL, MYSM1, MYT1, MYT1L, MZF1, NACC2, NAIF1, NANOG, NANOGP8, NCOA1, NCOA2, NCOA3, NEUROG2, NEUROG3, NFAT5, NFATC1, NFATC2, NFATC3, NFATC4, NFE2, NFE2L1, NFE2L2, NFE2L3, NFIA, NFIB, NFIC, NFIL3, NFIX, NFKB1, NFKB2, NFX1, NFXL1, NFYA, NFYB, NFYC, NHLH1, NKRF, NKX2-3, NKX3-1, NKX6-1, NKX6-3, NME2, NPAS1, NPAS2, NPAS3, NR1D1, NR1D2, NR1H2, NR1H3, NR1I2, NR2C1, NR2C2, NR2F1, NR2F6, NR3C1, NR3C2, NR4A1, NR4A2, NR4A3, NR5A1, NR5A2, NR6A1, NRF1, NRL, OLIG1, ONECUT2, ONECUT3, OSR2, OTX1, OVOL1, PA2G4, PATZ1, PAX2, PAX5, PAX6, PAX7, PAX8, PBX1, PBX2, PBX3, PBX4, PCGF2, PCGF6, PDX1, PEG3, PGR, PHF1, PHF20, PHF21A, PIN1, PITX1, PKNOX1, PKNOX2, PLAG1, PLAGL1, PLAGL2, PLSCR1, POGK, POU2AF1, POU2F1, POU2F2, POU2F3, POU3F1, POU3F4, POU4F1, POU4F3, POU5F1, POU5F1B, POU5F2, POU6F1, POU6F2, PPARA, PPARD, PPARG, PRDM1, PRDM10, PRDM12, PRDM15, PRDM16, PRDM2, PRDM4, PRDM5, PRDM8, PREB, PRMT3, PROX1, PROX2, PRR12, PURA, PURB, PURG, RAG1, RARA, RARB, RARG, RAX, RBAK, RBCK1, RBPJ, RBSN, REL, RELA, RELB, REPIN1, REST, REXO4, RFX1, RFX2, RFX3, RFX5, RFX7, RFX8, RHOXF1, RLF, RORA, RORB, RORC, RREB1, RUNX1, RUNX2, RUNX3, RXRA, RXRB, SAFB, SAFB2, SALL2, SALL4, SATB1, SATB2, SCAND3, SCMH1, SCML4, SCX, SETBP1, SETDB1, SETDB2, SGSM2, SHOX2, SIM1, SIM2, SIX2, SIX3, SIX4, SIX5, SKI, SKIL, SKOR1, SLC2A4RG, SMAD1, SMAD3, SMAD4, SMAD5, SMAD9, SMYD3, SNAI1, SNAI3, SNAPC2, SNAPC4, SNAPC5, SOHLH2, SON, SOX11, SOX12, SOX13, SOX15, SOX18, SOX30, SOX4, SOX5, SOX6, SOX7, SOX8, SP1, SP100, SP110, SP140, SP140L, SP2, SP3, SP4, SP6, SP7, SP9, SPDEF, SPEN, SPI1, SPIB, SRCAP, SREBF1, SREBF2, SRF, ST18, STAT1, STAT2, STAT3, STAT4, STAT5A, STAT5B, STAT6, TAL1, TAL2, TBP, TBPL1, TBPL2, TBR1, TBX1, TBX10, TBX15, TBX18, TBX19, TBX2, TBX20, TBX21, TBX3, TBX6, TCF12, TCF15, TCF20, TCF3, TCF4, TCF7, TCF7L1, TCF7L2, TCFL5, TEAD1, TEAD2, TEAD3, TEAD4, TEF, TERF1, TERF2, TET1, TET2, TET3, TF, TFAP2A, TFAP2E, TFAP4, TFCP2, TFCP2L1, TFDP1, TFDP2, TFE3, TFEB, TFEC, TGIF1, TGIF2, THAP1, THAP10, THAP11, THAP12, THAP2, THAP3, THAP4, THAP5, THAP6, THAP7, THAP8, THAP9, THRA, THRB, THYN1, TIGD1, TIGD2, TIGD3, TIGD4, TIGD5, TIGD6, TIGD7, TLX1, TLX2, TMF1, TOPORS, TP53, TP63, TP73, TRAFD1, TRERF1, TRPS1, TSC22D1, TSHZ1, TSHZ2, TSHZ3, TTF1, TWIST1, TWIST2, UBP1, USF1, USF2, USF3, VDR, VENTX, VEZF1, WIZ, WT1, XBP1, XPA, YBX1, YBX2, YBX3, YY1, YY2, ZBED1, ZBED11, ZBED3, ZBED4, ZBED5, ZBED6, ZBTB1, ZBTB10, ZBTB11, ZBTB12, ZBTB14, ZBTB16, ZBTB17, ZBTB18, ZBTB2, ZBTB20, ZBTB21, ZBTB22, ZBTB24, ZBTB25, ZBTB26, ZBTB3, ZBTB32, ZBTB33, ZBTB34, ZBTB35, ZBTB37, ZBTB38, ZBTB39, ZBTB4, ZBTB40, ZBTB41, ZBTB42, ZBTB43, ZBTB44, ZBTB45, ZBTB46, ZBTB47, ZBTB48, ZBTB49, ZBTB5, ZBTB6, ZBTB7A, ZBTB7B, ZBTB7C, ZBTB8A, ZBTB8B, ZBTB9, ZC3H8, ZEB1, ZEB2, ZFAT, ZFHX2, ZFHX3, ZFHX4, ZFP1, ZFP14, ZFP2, ZFP28, ZFP3, ZFP30, ZFP37, ZFP41, ZFP57, ZFP62, ZFP64, ZFP69, ZFP69B, ZFP82, ZFP90, ZFP91, ZFP92, ZFPM1, ZFPM2, ZFX, ZFY, ZGLP1, ZGPAT, ZHX1, ZHX2, ZHX3, ZIC2, ZIK1, ZKSCAN1, ZKSCAN2, ZKSCAN3, ZKSCAN4, ZKSCAN5, ZKSCAN7, ZKSCAN8, ZMAT1, ZNF10, ZNF100, ZNF101, ZNF107, ZNF112, ZNF114, ZNF117, ZNF12, ZNF121, ZNF124, ZNF132, ZNF133, ZNF134, ZNF135, ZNF136, ZNF138, ZNF14, ZNF140, ZNF141, ZNF142, ZNF143, ZNF146, ZNF148, ZNF154, ZNF155, ZNF157, ZNF16, ZNF160, ZNF165, ZNF169, ZNF17, ZNF174, ZNF175, ZNF177, ZNF18, ZNF180, ZNF181, ZNF182, ZNF184, ZNF189, ZNF19, ZNF195, ZNF197, ZNF2, ZNF20, ZNF200, ZNF202, ZNF205, ZNF207, ZNF208, ZNF211, ZNF212, ZNF213, ZNF214, ZNF215, ZNF217, ZNF219, ZNF22, ZNF221, ZNF222, ZNF223, ZNF224, ZNF225, ZNF226, ZNF227, ZNF229, ZNF23, ZNF230, ZNF232, ZNF233, ZNF234, ZNF235, ZNF236, ZNF239, ZNF24, ZNF248, ZNF25, ZNF250, ZNF251, ZNF253, ZNF254, ZNF256, ZNF257, ZNF26, ZNF260, ZNF263, ZNF264, ZNF266, ZNF267, ZNF268, ZNF273, ZNF274, ZNF275, ZNF276, ZNF277, ZNF28, ZNF280B, ZNF280C, ZNF280D, ZNF281, ZNF282, ZNF283, ZNF284, ZNF285, ZNF286A, ZNF287, ZNF292, ZNF296, ZNF3, ZNF30, ZNF300, ZNF302, ZNF304, ZNF311, ZNF316, ZNF317, ZNF318, ZNF319, ZNF32, ZNF320, ZNF322, ZNF324, ZNF324B, ZNF326, ZNF329, ZNF331, ZNF333, ZNF334, ZNF335, ZNF337, ZNF33A, ZNF33B, ZNF34, ZNF341, ZNF343, ZNF345, ZNF346, ZNF347, ZNF35, ZNF350, ZNF354A, ZNF354B, ZNF354C, ZNF358, ZNF362, ZNF365, ZNF366, ZNF367, ZNF37A, ZNF382, ZNF383, ZNF384, ZNF385A, ZNF385B, ZNF385C, ZNF385D, ZNF391, ZNF394, ZNF395, ZNF396, ZNF397, ZNF398, ZNF404, ZNF407, ZNF408, ZNF41, ZNF410, ZNF414, ZNF415, ZNF416, ZNF417, ZNF418, ZNF419, ZNF420, ZNF423, ZNF425, ZNF426, ZNF428, ZNF429, ZNF43, ZNF430, ZNF431, ZNF432, ZNF433, ZNF436, ZNF438, ZNF439, ZNF44, ZNF440, ZNF441, ZNF442, ZNF443, ZNF444, ZNF445, ZNF446, ZNF449, ZNF45, ZNF451, ZNF454, ZNF460, ZNF461, ZNF462, ZNF467, ZNF468, ZNF469, ZNF470, ZNF471, ZNF473, ZNF474, ZNF48, ZNF480, ZNF483, ZNF484, ZNF485, ZNF486, ZNF487, ZNF488, ZNF490, ZNF491, ZNF492, ZNF493, ZNF496, ZNF497, ZNF500, ZNF501, ZNF502, ZNF503, ZNF506, ZNF507, ZNF510, ZNF511, ZNF512, ZNF512B, ZNF513, ZNF514, ZNF516, ZNF517, ZNF518A, ZNF518B, ZNF519, ZNF521, ZNF524, ZNF525, ZNF526, ZNF527, ZNF528, ZNF529, ZNF530, ZNF532, ZNF534, ZNF540, ZNF541, ZNF543, ZNF544, ZNF546, ZNF547, ZNF548, ZNF549, ZNF550, ZNF551, ZNF552, ZNF554, ZNF555, ZNF556, ZNF557, ZNF558, ZNF559, ZNF561, ZNF562, ZNF563, ZNF564, ZNF565, ZNF566, ZNF567, ZNF568, ZNF569, ZNF57, ZNF570, ZNF571, ZNF572, ZNF573, ZNF574, ZNF575, ZNF576, ZNF577, ZNF578, ZNF579, ZNF580, ZNF581, ZNF582, ZNF583, ZNF584, ZNF585A, ZNF585B, ZNF586, ZNF587, ZNF587B, ZNF589, ZNF592, ZNF594, ZNF595, ZNF596, ZNF597, ZNF598, ZNF599, ZNF600, ZNF605, ZNF606, ZNF607, ZNF608, ZNF609, ZNF610, ZNF611, ZNF613, ZNF614, ZNF615, ZNF616, ZNF618, ZNF619, ZNF620, ZNF621, ZNF623, ZNF624, ZNF625, ZNF626, ZNF627, ZNF628, ZNF629, ZNF630, ZNF639, ZNF641, ZNF644, ZNF646, ZNF648, ZNF649, ZNF652, ZNF653, ZNF654, ZNF655, ZNF658, ZNF66, ZNF660, ZNF662, ZNF664, ZNF665, ZNF667, ZNF668, ZNF669, ZNF670, ZNF671, ZNF672, ZNF674, ZNF675, ZNF676, ZNF677, ZNF678, ZNF680, ZNF681, ZNF682, ZNF683, ZNF684, ZNF687, ZNF688, ZNF689, ZNF69, ZNF691, ZNF692, ZNF695, ZNF696, ZNF697, ZNF699, ZNF7, ZNF70, ZNF700, ZNF701, ZNF703, ZNF704, ZNF705A, ZNF705D, ZNF706, ZNF707, ZNF708, ZNF709, ZNF71, ZNF710, ZNF711, ZNF713, ZNF714, ZNF717, ZNF718, ZNF721, ZNF724, ZNF726, ZNF727, ZNF730, ZNF732, ZNF736, ZNF737, ZNF74, ZNF740, ZNF746, ZNF747, ZNF749, ZNF75A, ZNF75D, ZNF76, ZNF761, ZNF763, ZNF764, ZNF765, ZNF766, ZNF768, ZNF77, ZNF770, ZNF771, ZNF772, ZNF773, ZNF774, ZNF775, ZNF776, ZNF777, ZNF778, ZNF780A, ZNF780B, ZNF782, ZNF783, ZNF784, ZNF785, ZNF786, ZNF787, ZNF789, ZNF79, ZNF790, ZNF791, ZNF792, ZNF793, ZNF799, ZNF8, ZNF800, ZNF804A, ZNF804B, ZNF805, ZNF808, ZNF81, ZNF813, ZNF814, ZNF816, ZNF821, ZNF823, ZNF827, ZNF829, ZNF83, ZNF830, ZNF831, ZNF835, ZNF836, ZNF837, ZNF84, ZNF841, ZNF843, ZNF844, ZNF845, ZNF846, ZNF85, ZNF850, ZNF852, ZNF853, ZNF865, ZNF878, ZNF879, ZNF880, ZNF883, ZNF888, ZNF891, ZNF90, ZNF91, ZNF92, ZNF93, ZNF98, ZNF99, ZSCAN1, ZSCAN10, ZSCAN12, ZSCAN16, ZSCAN18, ZSCAN2, ZSCAN20, ZSCAN21, ZSCAN22, ZSCAN23, ZSCAN25, ZSCAN26, ZSCAN29, ZSCAN30, ZSCAN31, ZSCAN32, ZSCAN5A, ZSCAN5B, ZSCAN9, ZXDA, ZXDB, ZXDC, ZZZ3
Column: mmc3.xlsx-Inferred_modules_regulators-Unnamed_0

Paper: PMC11866517 (part 2 of 4)
